Gene lists read by software from the paper's tables and supplementary files (Rummagene). Names were converted to human gene symbols, whatever the organism studied; row order is not kept.

Genes (43): RALGDS, KIF2A, TMED7, WDR26, SRSF2, IDH2, UCHL3, CELF1, CNOT6, ZEB1, PRRC1, SH3D19, ZBTB34, ZIK1, PDCD4, AKAP12, LRP6, B3GNT2, PTP4A2, NUFIP2, ITGB1, RCN2, EIF4A2, KLRD1, ZNF805, INSIG1, SRSF10, ARFGAP2, FOXN2, PDCD6, FAM217B, TMSB4X, FOXO1, KLHL23, ARHGAP21, OTUD4, GNG5, CTDSPL, KLHL24, EZR, CCNB1, NR3C1, PPP2CB
Column: 10565_2024_9954_MOESM1_ESM.docx-3-Gene

Paper: PMC11602810
